Paper: PMC8161294
Source: Rummagene, which extracts columns of genes from supplementary tables. Genes are given as human symbols even where the study used another organism, and not in the table's order.

Column: ijms-22-05365.nxml--Unnamed_0
Genes (5): PMCH, HCRT, POMC, NPY, CARTPT
